Gene lists read by software from the paper's tables and supplementary files (Rummagene). Names were converted to human gene symbols, whatever the organism studied; row order is not kept.

Genes (33): TNF, CASP4, CASP3, CASP5, ELANE, GPX4, NOD1, NLRP2, NLRP1, PRKACA, CASP1, PJVK, PLCG1, NLRP6, NOD2, NLRP7, GSDMB, GSDMC, IL18, GSDME, TIRAP, CASP6, PYCARD, CASP9, NLRC4, GSDMD, NLRP3, SCAF11, IL1B, CASP8, GSDMA, IL6, AIM2
Column: 12920_2023_1455_MOESM2_ESM.xls-Sheet1-Additional_file_2_List_of_pyroptosis-related_genes
Caption: Supplementary Material 2

Paper: PMC9948482
